Gene lists read by software from the paper's tables and supplementary files (Rummagene). Names were converted to human gene symbols, whatever the organism studied; row order is not kept.

Genes (758): ABI2, ABI3, ABL2, ABTB1, ABTB2, ABTB3, ADRM1, AHR, AMFR, AMPH, ANAPC13, ANAPC4, APAF1, AREL1, ARHGAP10, ARHGAP26, ARHGAP4, ARHGEF37, ARHGEF6, ARHGEF7, ARIH2, ARK2C, ARNT, ARPC1A, ARPC1B, ASAP1, ASAP2, ASB1, ASB15, ASB2, ASB6, ASB8, ASB9, ATG16L1, ATG16L2, ATG5, ATXN3, AUP1, AURKA, BACH1, BACH2, BAG1, BAP1, BARD1, BAZ1A, BAZ1B, BCL6, BCL6B, BFAR, BIRC3, BIRC7, BOP1, BRAP, BRCA1, BRCC3, BRSK2, BRWD3, BTBD1, BTBD19, BTBD3, BTBD9, BTK, BTRC, BUB3, C17orf78, CADPS2, CAPN15, CBL, CBLB, CBLC, CBX4, CCIN, CCNF, CCRL2, CD2AP, CDC16, CDC20, CDC27, CDC34, CDCA3, CFAP44, CFAP57, CHD3, CHD4, CHD5, CHFR, CIAO1, CISH, COPS6, CORO1A, CORO1C, CORO2A, CORO2B, CORO6, CORO7, CORO7-PAM16, CPNE1, CRBN, CREBBP, CRKL, CSTF1, CTTN, CUEDC1, CUL1, CUL3, CUL4A, CUL4B, CUL5, CUL7, CYLD, DCAF1, DCAF11, DCAF12, DCAF15, DCAF17, DCAF4, DCAF7, DCUN1D1, DCUN1D3, DCUN1D5, DDB1, DDB2, DENND3, DMWD, DMXL1, DNAI2, DNAI3, DNAI4, DNAJC2, DNAJC6, DNMBP, DPF1, DPF2, DPF3, DTL, DTX1, DTX2, DTX3L, DYNC2I1, E4F1, EED, EIF3F, EIF3H, EIF3I, ELP2, EML1, EML2, EML3, EML4, EML5, EML6, EPS15, EPS15L1, ERCC6, ERCC8, FAAP20, FAF2, FANCD2, FANCL, FAU, FBH1, FBXL12, FBXL17, FBXL19, FBXL2, FBXL4, FBXL6, FBXL7, FBXL8, FBXO10, FBXO11, FBXO17, FBXO2, FBXO3, FBXO30, FBXO31, FBXO32, FBXO33, FBXO4, FBXO42, FBXO44, FBXO45, FBXO6, FBXO7, FBXO8, FBXO9, FBXW10B, FBXW11, FBXW7, FCHSD1, FCHSD2, FEM1C, FGR, FNBP1L, FUS, FXN, FYCO1, FZR1, GAN, GCH1, GEMIN5, GGA1, GGA2, GGA3, GNB1L, GNB2, GNB3, GNB4, GNB5, GRAP, GRAPL, HACE1, HCK, HCLS1, HDAC6, HECTD1, HECTD2, HECW1, HECW2, HERC6, HGS, HIC1, HIC2, HIRA, IBTK, IFIH1, IKBKG, ING3, IRF2BP1, IRF2BPL, ISG15, ITCH, JADE1, JOSD1, JOSD2, KAT6A, KBTBD2, KBTBD4, KBTBD6, KBTBD7, KBTBD8, KCMF1, KCTD10, KCTD11, KCTD13, KCTD21, KCTD3, KCTD5, KCTD6, KCTD9, KDM2A, KDM2B, KDM5C, KEAP1, KIF21B, KLHL1, KLHL11, KLHL12, KLHL13, KLHL14, KLHL15, KLHL18, KLHL2, KLHL20, KLHL21, KLHL23, KLHL25, KLHL26, KLHL29, KLHL3, KLHL31, KLHL36, KLHL4, KLHL42, KLHL6, KLHL8, KMT2B, LASP1, LATS1, LCK, LDB2, LLGL2, LNX1, LONRF2, LRRC41, LYN, LYST, LZTR1, MALT1, MAP3K1, MAP3K10, MAP3K11, MAP3K2, MAP3K21, MAP3K3, MAP3K5, MAP3K9, MARCHF1, MARCHF10, MARCHF2, MARCHF3, MARCHF5, MARCHF6, MARCHF8, MARCHF9, MARK1, MARK4, MDM2, MGRN1, MIB1, MID1, MID2, MNAT1, MNMIP1, MTF2, MYCBP2, MYO1E, MYO1F, MYSM1, NACA, NACC2, NAE1, NBEAL1, NBR1, NCF1, NCF2, NCF4, NCK1, NCK2, NEB, NEBL, NEDD4, NEDD4L, NEDD8-MDP1, NEURL1B, NEURL3, NFX1, NLE1, NOD1, NOD2, NOSIP, NOSTRIN, NPLOC4, NSD1, NSD2, NSFL1C, NSMAF, NSMCE2, NTNG2, NUB1, NUP62, OASL, OPTN, OSTF1, OSTM1, OTUB2, OTUD3, OTUD7A, PAAF1, PACSIN2, PACSIN3, PAK1IP1, PAN2, PARD6A, PARD6B, PATZ1, PCGF1, PCGF2, PCGF3, PCGF6, PDZRN3, PDZRN4, PELI1, PELI2, PELI3, PEX2, PEX7, PHF14, PHF21A, PHRF1, PIAS3, PLAA, PLCG1, PLCG2, PLRG1, PML, POLH, PPARA, PPP1R13B, PPP1R13L, PPP2R2B, PPP2R2C, PPWD1, PREB, PRKAA1, PRKAA2, PRKCI, PRKN, PRPF8, PSEN1, PSMD7, PSTPIP1, PWP1, RAB40B, RAB40C, RABGEF1, RACK1, RAD23A, RASD2, RBBP6, RBCK1, RBX1, RC3H1, RC3H2, RCBTB1, RCBTB2, RFWD3, RHBDD3, RHOBTB1, RHOBTB3, RIGI, RIMBP2, RLIM, RMND5A, RNF10, RNF11, RNF111, RNF113A, RNF115, RNF122, RNF123, RNF125, RNF126, RNF130, RNF135, RNF144B, RNF145, RNF148, RNF149, RNF150, RNF151, RNF152, RNF166, RNF175, RNF180, RNF181, RNF182, RNF185, RNF187, RNF20, RNF212B, RNF213, RNF215, RNF217, RNF24, RNF25, RNF34, RNF38, RNF39, RNF43, RNF44, RNF7, RNF8, RNFT1, RPS27A, RSPRY1, RWDD3, RYBP, SACS, SAE1, SART1, SATB1, SCAP, SEC13, SEC31A, SEC31B, SENP1, SENP8, SETMAR, SF3A1, SH3D19, SH3GL1, SH3GL2, SH3GL3, SH3PXD2A, SH3PXD2B, SH3RF1, SH3RF3, SH3YL1, SHARPIN, SHKBP1, SHPRH, SIAH1, SIAH2, SIK3, SKAP1, SKIC8, SKP1, SKP2, SLX4, SMU1, SMURF1, SNX9, SOCS2, SOCS4, SORBS1, SPAG16, SPSB1, SPSB4, SPTAN1, SQSTM1, SRM, SSR3, STAC, STAC3, STAM, STAM2, STAMBPL1, STRAP, STXBP5L, SUMO1, SYVN1, TAB2, TAB3, TAF1D, TAF5, TAF5L, TAX1BP1, TBC1D31, TBCB, TBK1, TBL1XR1, TBL1Y, TBL2, TBL3, TDRD3, TEP1, TFG, THOC3, THOC6, TINCR, TLE1, TLE2, TLE3, TLE4, TLE6, TMEM129, TMEM183A, TMF1, TMUB2, TNFAIP3, TNIP1, TNIP2, TNIP3, TNK2, TOLLIP, TOM1L1, TOM1L2, TP53BP2, TRAF2, TRAF3, TRAF3IP2, TRAF4, TRAF5, TRAIP, TRIM11, TRIM15, TRIM16, TRIM17, TRIM2, TRIM21, TRIM22, TRIM24, TRIM25, TRIM26, TRIM27, TRIM33, TRIM35, TRIM38, TRIM40, TRIM46, TRIM5, TRIM52, TRIM55, TRIM56, TRIM58, TRIM59, TRIM6, TRIM68, TRIM69, TRIM7, TRIM71, TRIM73, TRIM74, TRIM8, TRIM9, TRIO, TRIP12, TRPC4AP, TSG101, UBA1, UBA2, UBA3, UBA5, UBA52, UBA6, UBA7, UBAC2, UBAP1, UBASH3A, UBB, UBC, UBD, UBE2B, UBE2C, UBE2D2, UBE2D4, UBE2E1, UBE2E2, UBE2G1, UBE2I, UBE2J1, UBE2J2, UBE2K, UBE2L6, UBE2M, UBE2O, UBE2Q1, UBE2S, UBE2T, UBE2U, UBE2V1, UBE2W, UBE2Z, UBE3C, UBE4A, UBE4B, UBFD1, UBL3, UBL4A, UBL4B, UBQLN1, UBQLN2, UBQLN4, UBR1, UBR2, UBR4, UBR5, UBTD1, UBXN1, UBXN11, UBXN2B, UCHL1, UCHL3, UFC1, UFD1, UFM1, UHRF1, UHRF2, URM1, USP11, USP13, USP15, USP19, USP2, USP20, USP29, USP31, USP32, USP33, USP36, USP4, USP43, USP44, USP46, USP47, USP48, USP51, USP53, USP54, USP6, USP7, USP9X, USPL1, VAV1, VAV2, VAV3, VEZF1, VHL, VPS36, VPS41, WDFY1, WDFY2, WDFY3, WDFY4, WDHD1, WDR12, WDR13, WDR18, WDR24, WDR25, WDR31, WDR33, WDR38, WDR4, WDR41, WDR43, WDR45, WDR47, WDR48, WDR49, WDR5, WDR54, WDR55, WDR6, WDR62, WDR7, WDR70, WDR72, WDR74, WDR75, WDR76, WDR77, WDR81, WDR89, WDR90, WDR91, WDSUB1, WDTC1, WRAP53, WRAP73, WSB1, WWP1, XIAP, YAF2, YES1, ZBTB10, ZBTB14, ZBTB17, ZBTB25, ZBTB3, ZBTB35, ZBTB40, ZBTB42, ZBTB44, ZBTB45, ZBTB47, ZBTB48, ZBTB7B, ZBTB8A, ZC3HC1, ZFAND6, ZFP91, ZMIZ2, ZNF106, ZNRF1, ZNRF2, ZNRF3
Column: Data_Sheet_1.xls-Table_S1-Table-S1_Differentially_expressed_ubiquitin_regulators_included_in_this_study_TCGA_cohort; Data_Sheet_1.xls-Table_S2-Table_S2_Differential_protein_analysis_of_the_ubiquitin_regulators; Data_Sheet_1.xls-Table_S8-Correlation_coefficients_of_ubiquitin_regulators_with_the_ubiquitin_patterns
Caption: shared by the two datasets were shown in Supplementary Figure 1A and detailed in **Supplementary Table 1**  Click here for additional data file

Genes (757): ABI2, ABI3, ABL2, ABTB1, ABTB2, ABTB3, ADRM1, AHR, AMFR, AMPH, ANAPC13, ANAPC4, APAF1, AREL1, ARHGAP10, ARHGAP26, ARHGAP4, ARHGEF37, ARHGEF6, ARHGEF7, ARIH2, ARK2C, ARNT, ARPC1A, ARPC1B, ASAP1, ASAP2, ASB1, ASB15, ASB2, ASB6, ASB8, ASB9, ATG16L1, ATG16L2, ATG5, ATXN3, AUP1, AURKA, BACH1, BACH2, BAG1, BARD1, BAZ1A, BAZ1B, BCL6, BCL6B, BFAR, BIRC3, BIRC7, BOP1, BRAP, BRCA1, BRCC3, BRSK2, BRWD3, BTBD1, BTBD19, BTBD3, BTBD9, BTK, BTRC, BUB3, C17orf78, CADPS2, CAPN15, CBL, CBLB, CBLC, CBX4, CCIN, CCNF, CCRL2, CD2AP, CDC16, CDC20, CDC27, CDC34, CDCA3, CFAP44, CFAP57, CHD3, CHD4, CHD5, CHFR, CIAO1, CISH, COPS6, CORO1A, CORO1C, CORO2A, CORO2B, CORO6, CORO7, CORO7-PAM16, CPNE1, CRBN, CREBBP, CRKL, CSTF1, CTTN, CUEDC1, CUL1, CUL3, CUL4A, CUL4B, CUL5, CUL7, CYLD, DCAF1, DCAF11, DCAF12, DCAF15, DCAF17, DCAF4, DCAF7, DCUN1D1, DCUN1D3, DCUN1D5, DDB1, DDB2, DENND3, DMWD, DMXL1, DNAI2, DNAI3, DNAI4, DNAJC2, DNAJC6, DNMBP, DPF1, DPF2, DPF3, DTL, DTX1, DTX2, DTX3L, DYNC2I1, E4F1, EED, EIF3F, EIF3H, EIF3I, ELP2, EML1, EML2, EML3, EML4, EML5, EML6, EPS15, EPS15L1, ERCC6, ERCC8, FAAP20, FAF2, FANCD2, FANCL, FAU, FBH1, FBXL12, FBXL17, FBXL19, FBXL2, FBXL4, FBXL6, FBXL7, FBXL8, FBXO10, FBXO11, FBXO17, FBXO2, FBXO3, FBXO30, FBXO31, FBXO32, FBXO33, FBXO4, FBXO42, FBXO44, FBXO45, FBXO6, FBXO7, FBXO8, FBXO9, FBXW10B, FBXW11, FBXW7, FCHSD1, FCHSD2, FEM1C, FGR, FNBP1L, FUS, FXN, FYCO1, FZR1, GAN, GCH1, GEMIN5, GGA1, GGA2, GGA3, GNB1L, GNB2, GNB3, GNB4, GNB5, GRAP, GRAPL, HACE1, HCK, HCLS1, HDAC6, HECTD1, HECTD2, HECW1, HECW2, HERC6, HGS, HIC1, HIC2, HIRA, IBTK, IFIH1, IKBKG, ING3, IRF2BP1, IRF2BPL, ISG15, ITCH, JADE1, JOSD1, JOSD2, KAT6A, KBTBD2, KBTBD4, KBTBD6, KBTBD7, KBTBD8, KCMF1, KCTD10, KCTD11, KCTD13, KCTD21, KCTD3, KCTD5, KCTD6, KCTD9, KDM2A, KDM2B, KDM5C, KEAP1, KIF21B, KLHL1, KLHL11, KLHL12, KLHL13, KLHL14, KLHL15, KLHL18, KLHL2, KLHL20, KLHL21, KLHL23, KLHL25, KLHL26, KLHL29, KLHL3, KLHL31, KLHL36, KLHL4, KLHL42, KLHL6, KLHL8, KMT2B, LASP1, LATS1, LCK, LDB2, LLGL2, LNX1, LONRF2, LRRC41, LYN, LYST, LZTR1, MALT1, MAP3K1, MAP3K10, MAP3K11, MAP3K2, MAP3K21, MAP3K3, MAP3K5, MAP3K9, MARCHF1, MARCHF10, MARCHF2, MARCHF3, MARCHF5, MARCHF6, MARCHF8, MARCHF9, MARK1, MARK4, MDM2, MGRN1, MIB1, MID1, MID2, MNAT1, MNMIP1, MTF2, MYCBP2, MYO1E, MYO1F, MYSM1, NACA, NACC2, NAE1, NBEAL1, NBR1, NCF1, NCF2, NCF4, NCK1, NCK2, NEB, NEBL, NEDD4, NEDD4L, NEDD8-MDP1, NEURL1B, NEURL3, NFX1, NLE1, NOD1, NOD2, NOSIP, NOSTRIN, NPLOC4, NSD1, NSD2, NSFL1C, NSMAF, NSMCE2, NTNG2, NUB1, NUP62, OASL, OPTN, OSTF1, OSTM1, OTUB2, OTUD3, OTUD7A, PAAF1, PACSIN2, PACSIN3, PAK1IP1, PAN2, PARD6A, PARD6B, PATZ1, PCGF1, PCGF2, PCGF3, PCGF6, PDZRN3, PDZRN4, PELI1, PELI2, PELI3, PEX2, PEX7, PHF14, PHF21A, PHRF1, PIAS3, PLAA, PLCG1, PLCG2, PLRG1, PML, POLH, PPARA, PPP1R13B, PPP1R13L, PPP2R2B, PPP2R2C, PPWD1, PREB, PRKAA1, PRKAA2, PRKCI, PRKN, PRPF8, PSEN1, PSMD7, PSTPIP1, PWP1, RAB40B, RAB40C, RABGEF1, RACK1, RAD23A, RASD2, RBBP6, RBCK1, RBX1, RC3H1, RC3H2, RCBTB1, RCBTB2, RFWD3, RHBDD3, RHOBTB1, RHOBTB3, RIGI, RIMBP2, RLIM, RMND5A, RNF10, RNF11, RNF111, RNF113A, RNF115, RNF122, RNF123, RNF125, RNF126, RNF130, RNF135, RNF144B, RNF145, RNF148, RNF149, RNF150, RNF151, RNF152, RNF166, RNF175, RNF180, RNF181, RNF182, RNF185, RNF187, RNF20, RNF212B, RNF213, RNF215, RNF217, RNF24, RNF25, RNF34, RNF38, RNF39, RNF43, RNF44, RNF7, RNF8, RNFT1, RPS27A, RSPRY1, RWDD3, RYBP, SACS, SAE1, SART1, SATB1, SCAP, SEC13, SEC31A, SEC31B, SENP1, SENP8, SETMAR, SF3A1, SH3D19, SH3GL1, SH3GL2, SH3GL3, SH3PXD2A, SH3PXD2B, SH3RF1, SH3RF3, SH3YL1, SHARPIN, SHKBP1, SHPRH, SIAH1, SIAH2, SIK3, SKAP1, SKIC8, SKP1, SKP2, SLX4, SMU1, SMURF1, SNX9, SOCS2, SOCS4, SORBS1, SPAG16, SPSB1, SPSB4, SPTAN1, SQSTM1, SRM, SSR3, STAC, STAC3, STAM, STAM2, STAMBPL1, STRAP, STXBP5L, SUMO1, SYVN1, TAB2, TAB3, TAF1D, TAF5, TAF5L, TAX1BP1, TBC1D31, TBCB, TBK1, TBL1XR1, TBL1Y, TBL2, TBL3, TDRD3, TEP1, TFG, THOC3, THOC6, TINCR, TLE1, TLE2, TLE3, TLE4, TLE6, TMEM129, TMEM183A, TMF1, TMUB2, TNFAIP3, TNIP1, TNIP2, TNIP3, TNK2, TOLLIP, TOM1L1, TOM1L2, TP53BP2, TRAF2, TRAF3, TRAF3IP2, TRAF4, TRAF5, TRAIP, TRIM11, TRIM15, TRIM16, TRIM17, TRIM2, TRIM21, TRIM22, TRIM24, TRIM25, TRIM26, TRIM27, TRIM33, TRIM35, TRIM38, TRIM40, TRIM46, TRIM5, TRIM52, TRIM55, TRIM56, TRIM58, TRIM59, TRIM6, TRIM68, TRIM69, TRIM7, TRIM71, TRIM73, TRIM74, TRIM8, TRIM9, TRIO, TRIP12, TRPC4AP, TSG101, UBA1, UBA2, UBA3, UBA5, UBA52, UBA6, UBA7, UBAC2, UBAP1, UBASH3A, UBB, UBC, UBD, UBE2B, UBE2C, UBE2D2, UBE2D4, UBE2E1, UBE2E2, UBE2G1, UBE2I, UBE2J1, UBE2J2, UBE2K, UBE2L6, UBE2M, UBE2O, UBE2Q1, UBE2S, UBE2T, UBE2U, UBE2V1, UBE2W, UBE2Z, UBE3C, UBE4A, UBE4B, UBFD1, UBL3, UBL4A, UBL4B, UBQLN1, UBQLN2, UBQLN4, UBR1, UBR2, UBR4, UBR5, UBTD1, UBXN1, UBXN11, UBXN2B, UCHL1, UCHL3, UFC1, UFD1, UFM1, UHRF1, UHRF2, URM1, USP11, USP13, USP15, USP19, USP2, USP20, USP29, USP31, USP32, USP33, USP36, USP4, USP43, USP44, USP46, USP47, USP48, USP51, USP53, USP54, USP6, USP7, USP9X, USPL1, VAV1, VAV2, VAV3, VEZF1, VHL, VPS36, VPS41, WDFY1, WDFY2, WDFY3, WDFY4, WDHD1, WDR12, WDR13, WDR18, WDR24, WDR25, WDR31, WDR33, WDR38, WDR4, WDR41, WDR43, WDR45, WDR47, WDR48, WDR49, WDR5, WDR54, WDR55, WDR6, WDR62, WDR7, WDR70, WDR72, WDR74, WDR75, WDR76, WDR77, WDR81, WDR89, WDR90, WDR91, WDSUB1, WDTC1, WRAP53, WRAP73, WSB1, WWP1, XIAP, YAF2, YES1, ZBTB10, ZBTB14, ZBTB17, ZBTB25, ZBTB3, ZBTB35, ZBTB40, ZBTB42, ZBTB44, ZBTB45, ZBTB47, ZBTB48, ZBTB7B, ZBTB8A, ZC3HC1, ZFAND6, ZFP91, ZMIZ2, ZNF106, ZNRF1, ZNRF2, ZNRF3
Column: Data_Sheet_1.xls-Table_S3-Table_S3_prognostic_value_for_OS
Caption: shared by the two datasets were shown in Supplementary Figure 1A and detailed in **Supplementary Table 1**  Click here for additional data file

Genes (82): ARPC1A, BFAR, CIAO1, CSTF1, CUL4B, DPF2, EIF3F, EIF3H, EIF3I, ELP2, FAF2, FAU, FBXO4, GEMIN5, GNB2, GRAPL, ING3, IRF2BP1, KBTBD6, KCMF1, KCTD11, KEAP1, MARCHF6, NACA, NCK2, NEURL1B, NLE1, NOSIP, NSFL1C, NSMCE2, PAAF1, PACSIN3, PAK1IP1, PATZ1, PELI3, PEX2, PWP1, RACK1, RAD23A, RNF113A, RNF130, RNF145, RNF181, RNF187, RNF8, RPS27A, SAE1, SENP8, SH3YL1, SKIC8, SKP1, SSR3, TAF1D, TBL2, THOC3, TMEM183A, TNIP1, TOM1L1, TRAF3IP2, TRIM21, TRIM55, TRIM58, TRIM9, UBA2, UBA52, UBB, UBC, UBE2B, UBE2D2, UBE2Q1, UBE2Z, UBL4A, UBXN1, UFC1, USP51, WDR25, WDR33, WDR54, WDR70, WDSUB1, WRAP53, ZBTB42
Column: Data_Sheet_1.xls-Table_S4-Table_S4_Hub_regulators_for_pattern_A_remaining_sample_vs_A; Data_Sheet_1.xls-Table_S4-Unnamed_1
Caption: shared by the two datasets were shown in Supplementary Figure 1A and detailed in **Supplementary Table 1**  Click here for additional data file

Genes (166): ABI2, ABL2, AHR, APAF1, ARHGAP26, ARHGEF37, ARHGEF6, ARNT, ASAP1, ASAP2, BAZ1B, BCL6B, BRCA1, BTBD3, BTBD9, BTRC, CADPS2, CBL, CD2AP, CDC27, CHD3, CHD4, CREBBP, CRKL, CUL3, DCAF1, DCAF12, DCAF7, DDB1, DMXL1, DTL, DTX3L, EML1, EML5, EML6, FBH1, FBXL4, FBXL7, FBXO11, FBXO3, FBXO45, FBXO9, FBXW11, FCHSD2, FNBP1L, GRAP, HACE1, HECTD1, HECW2, HERC6, IBTK, IFIH1, IKBKG, IRF2BPL, ITCH, JOSD1, KAT6A, KBTBD2, KBTBD4, KBTBD7, KCTD10, KDM5C, KLHL11, KLHL14, KLHL15, KLHL20, LASP1, LATS1, LDB2, LYN, MAP3K1, MAP3K3, MARCHF8, MIB1, MID1, MID2, MYCBP2, MYO1E, NBEAL1, NBR1, NCK1, NEBL, NEDD4, NFX1, NSD1, OPTN, OTUD7A, PDZRN3, PELI1, PLAA, PLRG1, POLH, PPP1R13B, PRKAA1, PRKAA2, PRPF8, RC3H2, RCBTB1, RCBTB2, RFWD3, RIGI, RLIM, RMND5A, RNF111, RNF125, RNF144B, RNF182, RNF20, RNF38, RNF43, RYBP, SEC31A, SENP1, SF3A1, SH3D19, SH3PXD2A, SH3RF1, SHPRH, SIK3, SMU1, SNX9, SPTAN1, STAM2, TAB2, TAF5L, TMF1, TNFAIP3, TOM1L2, TP53BP2, TRIM22, TRIM25, TRIM26, TRIM5, TRIP12, UBAP1, UBE2G1, UBE2J1, UBE3C, UBE4A, UBE4B, UBQLN1, UBQLN2, UBQLN4, UBR1, UBR2, UBR5, USP13, USP32, USP46, USP9X, VEZF1, WDFY1, WDFY3, WDHD1, WDR31, WDR43, WDR47, WDR7, WDR76, WWP1, YES1, ZBTB10, ZBTB14, ZFP91, ZNF106, ZNRF3
Column: Data_Sheet_1.xls-Table_S4-Table_S4_Hub_regulators_for_pattern_B_remaining_sample_vs_B; Data_Sheet_1.xls-Table_S4-Unnamed_10
Caption: shared by the two datasets were shown in Supplementary Figure 1A and detailed in **Supplementary Table 1**  Click here for additional data file

Genes (264): ABTB1, ABTB2, ABTB3, ADRM1, AMFR, ANAPC13, ANAPC4, AREL1, ARHGAP4, ARIH2, ARK2C, ARPC1B, ASB15, ASB2, ASB6, ATG16L2, ATXN3, AUP1, BAG1, BAP1, BIRC7, BOP1, BRSK2, BTBD19, C17orf78, CAPN15, CBLC, CBX4, CCNF, CCRL2, CDC16, CDC34, CDCA3, CFAP44, CFAP57, CHD5, CHFR, COPS6, CORO6, CORO7, CORO7-PAM16, CPNE1, CTTN, DCAF15, DCAF4, DCUN1D3, DCUN1D5, DNAI3, DNAJC2, DPF1, DPF3, DTX1, DTX2, DYNC2I1, E4F1, EED, EML2, EML3, EPS15L1, ERCC8, FAAP20, FANCL, FBXL12, FBXL19, FBXL2, FBXL6, FBXL8, FBXO10, FBXO17, FBXO2, FBXO31, FBXO32, FBXO33, FBXO44, FBXO6, FBXW10B, FBXW7, FCHSD1, FGR, FUS, FXN, FZR1, GAN, GGA1, GGA2, GGA3, GNB1L, GNB3, HGS, HIRA, ISG15, JADE1, JOSD2, KCTD13, KCTD21, KCTD6, KDM2B, KLHL21, KLHL25, KLHL26, KLHL29, KLHL3, KLHL31, KMT2B, LLGL2, LONRF2, LRRC41, LZTR1, MAP3K10, MARCHF10, MARCHF2, MARCHF9, MARK1, MARK4, MDM2, MGRN1, MNMIP1, MTF2, MYO1F, NAE1, NCF1, NCF4, NEB, NEDD4L, NPLOC4, NTNG2, OSTF1, OSTM1, OTUB2, PACSIN2, PAN2, PARD6A, PARD6B, PCGF1, PCGF2, PCGF3, PDZRN4, PEX7, PHF14, PHF21A, PLCG2, PPP1R13L, PPP2R2C, PPWD1, PREB, PSMD7, PSTPIP1, RAB40B, RAB40C, RABGEF1, RBCK1, RBX1, RHBDD3, RNF10, RNF122, RNF126, RNF135, RNF148, RNF149, RNF151, RNF166, RNF175, RNF212B, RNF215, RNF217, RNF25, RNF34, RNF44, RNF7, RWDD3, SART1, SCAP, SEC13, SEC31B, SETMAR, SH3GL1, SH3GL2, SHARPIN, SHKBP1, SIAH1, SKAP1, SLX4, SMURF1, SPSB1, SPSB4, SQSTM1, SRM, STAC3, STXBP5L, SUMO1, SYVN1, TAX1BP1, TBC1D31, TBCB, TBL3, TDRD3, TFG, THOC6, TINCR, TLE1, TLE6, TMEM129, TMUB2, TNIP2, TNIP3, TRAF2, TRAF4, TRAF5, TRAIP, TRIM11, TRIM17, TRIM2, TRIM46, TRIM52, TRIM73, TRIM74, TRIM8, TRPC4AP, TSG101, UBA5, UBA6, UBA7, UBAC2, UBE2D4, UBE2E2, UBE2I, UBE2J2, UBE2M, UBE2S, UBE2T, UBE2U, UBL3, UBTD1, UBXN11, UCHL1, UCHL3, UFD1, URM1, USP20, USP29, USP43, WDR13, WDR18, WDR24, WDR45, WDR55, WDR62, WDR74, WDR75, WDR77, WDR90, WDR91, WRAP73, WSB1, YAF2, ZBTB17, ZBTB25, ZBTB3, ZBTB47, ZBTB48, ZC3HC1, ZMIZ2, ZNRF1, ZNRF2
Column: Data_Sheet_1.xls-Table_S4-Table_S4_Hub_regulators_for_pattern_A_remaining_sample_vs_C; Data_Sheet_1.xls-Table_S4-Unnamed_19
Caption: shared by the two datasets were shown in Supplementary Figure 1A and detailed in **Supplementary Table 1**  Click here for additional data file

Genes (15): CD274, CD8A, CTLA4, CXCL10, CXCL9, GZMA, GZMB, HAVCR2, IDO1, IFNG, LAG3, PDCD1, PRF1, TBX2, TNF
Column: Data_Sheet_1.xls-Table_S7-Table_S7_Pair-wise_comparison_of_the_immune_checkpoint_in_distinct_patterns_Wilcoxon_test_p_value
Caption: shared by the two datasets were shown in Supplementary Figure 1A and detailed in **Supplementary Table 1**  Click here for additional data file

Genes (51): ANAPC4, BACH2, BIRC3, BTK, CCRL2, CFAP57, CHFR, CORO6, FANCD2, FBXO10, FBXO32, FBXW7, FGR, FYCO1, GAN, GCH1, KBTBD8, KCTD6, KIF21B, KLHL25, KLHL4, LCK, LRRC41, LYST, MARCHF1, MYO1F, MYSM1, NBEAL1, NEDD4L, NOD2, PLCG2, RAB40B, SEC31B, SETMAR, SLX4, TBC1D31, TEP1, TRAF5, TRIM2, TRIM73, TRIM74, UBA6, UBD, UBXN11, VAV1, VHL, WDFY4, WDR90, WSB1, ZBTB25, ZMIZ2
Column: Data_Sheet_1.xls-Table_S8-Unnamed_6
Caption: shared by the two datasets were shown in Supplementary Figure 1A and detailed in **Supplementary Table 1**  Click here for additional data file

Genes (94): AREL1, ARPC1A, BFAR, CIAO1, COPS6, CRKL, CSTF1, DCAF1, DCAF12, DCAF17, DCAF7, DDB1, DPF2, EIF3F, EIF3H, EIF3I, FAF2, FAU, GEMIN5, GGA3, GNB2, IKBKG, JOSD1, KCMF1, KCTD11, KDM2A, KEAP1, KLHL18, MAP3K3, NACA, NLE1, NOSIP, NSFL1C, NSMCE2, NUB1, PAK1IP1, PLAA, PLRG1, PRPF8, PWP1, RACK1, RAD23A, RC3H2, RFWD3, RNF113A, RNF130, RNF181, RNF213, RNF8, RPS27A, SAE1, SEC31A, SF3A1, SKIC8, SKP1, SMU1, STRAP, SUMO1, TAF5L, TBL3, THOC3, TNIP1, TRAF3IP2, TRIM21, TRIM26, TRIM69, TSG101, UBA1, UBA2, UBA52, UBAP1, UBB, UBC, UBE2B, UBE2D2, UBE2I, UBE2K, UBE2M, UBE2Q1, UBE2Z, UBQLN1, UBR2, UBXN1, UFC1, UFD1, URM1, USP7, WDR25, WDR47, WDR54, WDR70, WDR74, WRAP53, ZFAND6
Column: Data_Sheet_1.xls-Table_S8-Unnamed_12
Caption: shared by the two datasets were shown in Supplementary Figure 1A and detailed in **Supplementary Table 1**  Click here for additional data file

Paper: PMC8158301
